Paper: PMC2646747
Gene lists read by software from the paper's tables and supplementary files (Rummagene). Names were converted to human gene symbols, whatever the organism studied; row order is not kept.

Column: 1471-2164-10-77-S4.docx-0-Gene_symbol
Caption: identified experimentally, but numerous computational predictions are readily available including miRanda, RNAhybrid and TargetScan [**4**]  Additional file 4Predicted targets of up-regulated miR. The data provided represent the predicted gene targets for the down-regulated miR  Click here for file
Genes (16): ACTA2, CNN1, COL5A3, EZH2, GNAO1, HCN4, KCNA1, KCNIP2, LMOD1, MBNL1, MSTN, MYH7B, NEBL, QKI, TAGLN2, TPM1

Column: 1471-2164-10-77-S3.docx-0-Gene_symbol
Caption: targets were predicted for a sub-set of the miR up-regulated in this experiment (miR-206, miR-**3**)  Additional file 3Predicted targets of up-regulated miR. The data provided represent the predicted gene targets for the up-regulated miR  Click here for file
Genes (5): CNN3, DMPK, GJA1, MEF2A, SMTN
